Paper: PMC8554507
Source: Rummagene, which extracts columns of genes from supplementary tables. Genes are given as human symbols even where the study used another organism, and not in the table's order.

Column: 12079_2021_652_MOESM1_ESM.xlsx-1_Activation_inhibition-prot2_name
Caption: A compendium of bradykinin-mediated signaling events. (XLSX 86 KB)
Genes (81): STAT3 ALOX5 GSK3B NFKB1 CAT RASA2 PIK3CG SLC9A2 GNB1 PRKCH ROCK1 MAPK8 MTOR MAPK1 GNAI1 CHUK GJA1 MAPK14 CLCA4 GNG2 GNA11 CTNNBIP1 PIK3R1 PLCB4 KDR RELA AKT1 PRKACA ALOX12 MMP2 MYLK PTPN11 FRS2 CYP2J2 PRKCD IKBKB FGFR1 TRPM8 CEBPB EGFR NFKBIA CALM1 TGFB1 PANX1 TRPV1 PIK3CB KCNMA1 PLD2 TRPM7 PLA2G4A SMAD2 MAPK9 GNAQ JUN PLCB3 SOD1 PKD1 MAP2K1 FOS CREB1 TRPA1 SRC PLA2G2A NOS3 ANXA1 PRKCB HRAS PRKCA PTGS2 PRKCE RAF1 GNAS PIK3CA MLC1 KRAS KCNN2 RHOA MAPK3 PTPN6 MAP2K2 MARCKS

Column: 12079_2021_652_MOESM1_ESM.xlsx-2_enzyme_catalysis-prot_name
Caption: A compendium of bradykinin-mediated signaling events. (XLSX 86 KB)
Genes (23): FRS2 PXN ELK1 MYH9 SRC MAPK1 GSK3B RAF1 HSPB1 EGFR MARCKS NFKBIA MAPK3 FGFR1 PLCG1 PRKD1 STAT3 MAPT RELA NOS3 PTK2 MLC1 AKT1

Column: 12079_2021_652_MOESM1_ESM.xlsx-3_gene_regulation-gene_name
Caption: A compendium of bradykinin-mediated signaling events. (XLSX 86 KB)
Genes (55): TRPC3 TRPV1 CXCL8 SLC1A6 CCL2 P2RX5 CHRM1 VEGFA TRPC4 PTGS2 P2RY2 ACTA2 NOS3 SP7 SPP1 VEGFC COL1A1 RELA STAT3 COL24A1 NOTCH1 FOS CHRM2 P2RX6 OSCAR TGFB1 DUSP5 TNF ASS1 CHRM3 NEUROG1 CHRM4 CLDN5 ITGA2 BGLAP IL10 RUNX2 F3 TRPM7 ITGB1 NFATC1 TRPC6 SLC1A1 NGF TRPC1 CCN2 P2RX7 MMP9 RAC1 NEUROD1 P2RY12 ACAN NOS1 MMP2 IL6

Column: 12079_2021_652_MOESM1_ESM.xlsx-4_induced_protein_expression-prot2_name
Caption: A compendium of bradykinin-mediated signaling events. (XLSX 86 KB)
Genes (44): RELA MAP1LC3B BAX CASP3 NGF IL6 FGF2 MMP2 TIMP1 PRKCD TGFBR2 MMP9 CDH5 SQSTM1 TRPM7 CASP9 EDN1 BECN1 FOS CXCL8 PLAT COL1A1 CCN2 IL2 PLA2G4A TNFSF11 CCND1 CDH1 CASP7 F3 TGFB1 PTGS2 GFAP BCL2 ACTA2 VEGFA TUBB3 VEGFC MMP8 IL1B MAP1LC3A ANXA1 CLDN5 MMP13

Column: 12079_2021_652_MOESM1_ESM.xlsx-5_molecular_association-prot1_name
Caption: A compendium of bradykinin-mediated signaling events. (XLSX 86 KB)
Genes (9): SRC ROCK1 PIK3CB RELA GNAQ BDKRB2 FOS EGFR PRKCA

Column: 12079_2021_652_MOESM1_ESM.xlsx-5_molecular_association-prot2_name
Caption: A compendium of bradykinin-mediated signaling events. (XLSX 86 KB)
Genes (9): PRKCE GRB2 TRPM8 PTPN11 ITGA5 MARCKS ITGB1 NFKB1 JUN

Column: 12079_2021_652_MOESM1_ESM.xlsx-6_Translocation-prot_name
Caption: A compendium of bradykinin-mediated signaling events. (XLSX 86 KB)
Genes (11): PRKCZ RELA NFKB1 ANXA1 PRKACA PRKCH PRKCD PRKCE CTNNB1 PRKCB PRKCA
